Paper: PMC12530279
Gene lists read by software from the paper's tables and supplementary files (Rummagene). Names were converted to human gene symbols, whatever the organism studied; row order is not kept.

Column: MEC-34-e70094-s003.xlsx-Supp1-Unnamed_6
Genes (42): ABI1, ALKBH8, ARHGEF7, CALN1, CAVIN2, COL23A1, CYRIB, EGFL6, FBLN1, FRMD6, GNA11, GRIK5, HNRNPK, KDM5A, LMF1, LRRFIP1, MAP2K4, MBOAT2, METTL27, NCF2, NPR3, NTRK2, PEDS1, PEMT, PLEKHA5, PPME1, PTAR1, RAB26, RNF122, SDF2L1, SNX27, SPATS2, SRPK1, STAM, TAFA5, TMEM236, TNS1, TRAPPC2, TSHZ2, UBB, ZNF235, ZNF423

Column: MEC-34-e70094-s003.xlsx-Supp2-Unnamed_6
Genes (85): ACSBG2, ADAMTS10, ADGRL2, APOBEC2, ARHGAP26, ARL8A, ATP2B4, BEND7, BHLHE40, CAMKV, CASS4, CD9, CHKA, CLTA, CMIP, CNTNAP4, COL4A2, CPT1A, CRISPLD1, CSF1, DACH2, DCAKD, DENND2D, DGKZ, DPY19L3, DRAM2, DUSP10, EDIL3, EDN3, EIF4ENIF1, EPHB3, FAM120A, GTF2IRD2, ITPR1, KCNK10, KCNK12, KLHL13, LAPTM4A, LHCGR, MAGI1, MAPK8IP2, MCOLN2, MED13L, MINPP1, MRPS12, MYO1F, NALCN, NANS, NR3C1, NRXN3, PATZ1, PIK3C2B, PIKFYVE, PLEKHA6, PMPCA, PRKACB, PROKR1, PRSS12, PTPRD, RFX2, RNF114, RRP12, SCN8A, SEMA3F, SEPHS1, SHANK1, SHANK3, SLC24A2, SLC36A4, SLC66A2, SPATA2, STRIP1, SULT1C2, TAT, TCTN3, TGFA, TIMELESS, TMEM263, TPSG1, TTLL7, VCAN, XRCC4, ZP2, ZP3, ZP4

Column: MEC-34-e70094-s003.xlsx-Supp3-Unnamed_6
Genes (70): ANXA4, BAIAP2, CDH26, CDH4, CEP290, CHRNA7, CLDND1, CNOT3, COX19, CRABP2, CYB5A, DDX6, DOK1, DRD4, DUSP3, EFNA1, ELOVL2, ENOX1, FAM110B, FBXO11, FOXN2, GCM2, GFOD1, GHSR, GIMAP4, GLI3, GPATCH3, GTF2IRD2, GYPC, IFFO1, KITLG, KRTCAP2, LAMC3, LARP1, LMTK3, LRCH4, MCM7, MRPS2, MYH10, NPTX2, PCDH1, PDLIM5, PLPP3, PPP1R21, PPP1R35, PTGES3L, PYGO2, RBMS3, RPS27, S100A5, SARS1, SHTN1, SLC30A6, SLC38A10, SLC39A10, SLC50A1, SNX27, SRCIN1, ST8SIA5, STRIP2, TMTC3, TMX3, TNFRSF14, TNPO3, TRIM25, TRIM46, UPF2, VAT1, VTI1A, ZNF24

Column: MEC-34-e70094-s003.xlsx-Supp4-Unnamed_6
Genes (83): AADAT, ABCF1, AEBP2, AFF1, ARSA, ASH1L, B4GAT1, BAIAP2, CA10, CARMIL3, CCL20, CDH13, CDH7, CENPA, CHKA, CHRNA7, CLDND1, CPQ, CYTH2, DDR2, EPHB1, F13A1, FNTA, GHSR, GRM8, GTF2IRD2, HECTD3, IGBP1, IQSEC3, ITGAX, LIMD1, LOX, LRATD1, MAF, MAGI3, MAPK8IP2, MCM7, MMP25, MYH10, NALF2, NPFFR2, NPHS1, NPTX2, NYAP2, OSBP2, PAICS, PCDH1, PPP1R35, PRG4, PTPRF, REM2, RNF115, ROBO1, SARS1, SCAMP3, SERBP1, SIX3, SLC26A5, SLC5A7, SNX27, SORL1, SPHK2, SRPK1, STON1, TAOK2, TFEC, TMEM266, TMPRSS9, TMTC1, TNFRSF14, TNR, TNS2, TPR, TRAK1, TRIM46, TSPAN33, UGCG, USP11, USP5, YJEFN3, ZP3, ZP4, ZYX

Column: MEC-34-e70094-s003.xlsx-Supp6-Unnamed_2; MEC-34-e70094-s002.pdf-1-Unnamed_4
Genes (9): BAIAP2, CLDND1, GHSR, MCM7, MYH10, NPTX2, PCDH1, TNFRSF14, TRIM46

Column: MEC-34-e70094-s003.xlsx-Supp7-Unnamed_6
Genes (77): ACSBG2, ADAMTS10, ADGRL2, APOBEC2, ARL8A, ATP2B4, BEND7, BHLHE40, CAMKV, CD9, CHKA, CLTA, CNTNAP4, COL4A2, CPT1A, CSF1, DCAKD, DENND2D, DGKZ, DPY19L3, DRAM2, DUSP10, EDIL3, EIF4ENIF1, EPHB3, FAM120A, GTF2IRD2, ITPR1, KCNK10, KCNK12, KLHL13, LAPTM4A, LHCGR, MAPK8IP2, MCOLN2, MED13L, MINPP1, MRPS12, MYO1F, NALCN, NANS, NEDD9, NR3C1, NRXN3, PATZ1, PIK3C2B, PIKFYVE, PLEKHA6, PMPCA, PRKACB, PROKR1, PRSS12, PTPRD, RFX2, RNF114, SCN8A, SEMA3F, SEPHS1, SHANK1, SHANK3, SLC24A2, SLC36A4, SLC66A2, STRIP1, SULT1C2, TAT, TCTN3, TGFA, TIMELESS, TMEM263, TPSG1, TTLL7, VCAN, XRCC4, ZP2, ZP3, ZP4

Column: MEC-34-e70094-s003.xlsx-Supp8-Unnamed_6
Genes (61): ANXA4, BAIAP2, CA4, CDH26, CDH4, CEP290, CHRNA7, CLDND1, CNOT3, COX19, CRABP2, CYB5A, DDX6, DRD4, DUSP3, EFNA1, ELOVL2, ENOX1, FAM110B, FBXO11, FOXN2, GCM2, GFOD1, GHSR, GIMAP4, GLI3, GPATCH3, GTF2IRD2, GYPC, KITLG, KRTCAP2, LARP1, LRCH4, MCM7, MYH10, NPTX2, PCDH1, PDLIM5, PLPP3, PYGO2, RBMS3, RPS27, S100A1, S100A5, SARS1, SHTN1, SLC30A6, SLC38A10, SLC39A10, SLC50A1, SNX27, ST8SIA5, STRIP2, TMTC3, TMX3, TNFRSF14, TNPO3, TRIM25, UPF2, VTI1A, ZNF24

Column: MEC-34-e70094-s003.xlsx-Supp9-Unnamed_6
Genes (75): AADAT, ABCF1, AEBP2, AFF1, ARSA, ASH1L, B4GAT1, BAIAP2, CA4, CARMIL3, CCL20, CDH13, CDH7, CHKA, CHRNA7, CLDND1, CPQ, CYTH2, DDR2, EPHB1, FNTA, GHSR, GTF2IRD2, HECTD3, IGBP1, IQSEC3, ITGAX, LIMD1, LOX, LRATD1, MAF, MAGI3, MAPK8IP2, MCM7, MYH10, NPFFR2, NPHS1, NPTX2, NYAP2, OSBP2, PAICS, PCDH1, PTPRF, REM2, RNF115, ROBO1, S100A1, SARS1, SCAMP3, SERBP1, SIX3, SLC26A5, SLC5A7, SNX27, SORL1, SPHK2, SRPK1, STON1, TAOK2, TFEC, TMEM266, TMPRSS9, TNFRSF14, TNR, TNS2, TPR, TRAK1, TSPAN33, UGCG, USP11, USP5, YJEFN3, ZP3, ZP4, ZYX

Column: MEC-34-e70094-s003.xlsx-Supp10-Unnamed_6
Genes (12): BAIAP2, CA4, CHRNA7, CLDND1, GHSR, MCM7, MYH10, NPTX2, PCDH1, S100A1, SNX27, TNFRSF14
